Paper: PMC8348554
Source: Rummagene, which extracts columns of genes from supplementary tables. Genes are given as human symbols even where the study used another organism, and not in the table's order.

Column: mmc2.xlsx-Table_S4-miR-30a_Targets
Caption: Supplemental Tables S1–S7
Genes (100): ABCC9 ADAMTS9 ALG10 ANKHD1 ANKRA2 ANKRD17 ATG12 BDP1 BNIP3L BRD1 BRD10 BRWD3 CALU CAMK2D CAPZA1 CBLB CCDC43 CCDC97 CCNE2 CELSR3 CLOCK COL13A1 DDAH1 DESI2 DNMT3A EDEM3 EEA1 EED EML4 EXTL2 FHIP2A FLVCR2 FOXG1 FRZB FYCO1 GMNC GRIA2 GSKIP ITGA6 KLF10 KLHL20 KLHL28 LCLAT1 LHX8 LIN28B LRRC17 LRRC40 LRRK2 MAML1 MBNL3 NRIP1 NT5E OTUD6B PCDH17 PCGF5 PDE7A PHTF2 PIK3CD PIP4K2A PLEKHM3 PLPPR4 POLR3E PPARGC1B PPP3R1 PPP4R4 PRDM1 PTGFRN PTP4A1 PTPN13 RAP1B RAPGEF2 REEP3 RFX7 RIMBP2 RRAD RTKN2 SCN1A SCN2A SCN9A SETD5 SLC12A6 SLC35A3 SNX18 STAC STK39 STOX2 STX16 TENT2 TMEM181 TNRC6A TTLL7 UBE2V2 USP37 WDR7 YAF2 YTHDF3 ZBTB41 ZMYND8 ZNF608 ZNRF1

Column: mmc2.xlsx-Table_S4-Unnamed_1
Caption: Supplemental Tables S1–S7
Genes (99): ABI3BP ABL1 ACTC1 ACTR1A ADAM19 AFF4 ARAF ARF4 ARID4A B3GNT5 B4GALT6 BCOR CADPS CALCR CARS1 CBX2 CCDC117 CCNT2 CDK12 CHD1 CHL1 CHST2 CNOT9 DLL4 DSG2 EML1 ENOX2 FAM43A FAP FBXO45 FNDC3A FNIP2 FRMD6 FZD3 GATM GOLGA4 GRM3 HCFC2 HIVEP1 KCNMB2 KDM3A KSR1 LIMCH1 MAN1A2 MARCHF6 MAST4 MBNL2 MEX3B MFSD6 MIER3 MIMS2 MMD NAALADL2 NDEL1 NECAP1 NEDD4 NF1 NFAT5 P4HA2 PAPOLA PCMTD2 PDSS1 PHACTR2 PICALM PIGA PLPP6 PNKD PPID PPP1R14C PRKAA2 PSMD7 R3HDM1 RAB23 RAD23B RAPGEF4 RARG RFX6 RUNX2 SAMD4A SCML1 SCN3A SEC24A SH2B3 SH3RF1 SHOC2 SLC38A2 SRSF7 STIM2 TAOK1 TMEM87A TRPM7 UBE2J1 WDR44 WIPF1 ZBTB39 ZBTB44 ZDHHC17 ZNF280B ZNF521

Column: mmc2.xlsx-Table_S4-Unnamed_2
Caption: Supplemental Tables S1–S7
Genes (100): ACAP2 ADAMTS6 AFAP1L2 AMOTL2 ARID1A ATAD2B ATG5 ATOSA AVL9 BECN1 BNC1 BRAP C9orf72 CACNB2 CCNK CHKA CNOT6 CPNE8 CPSF6 CSNK1A1 CSNK1G1 DCTN4 DET1 DNAJC13 DOLPP1 DPY19L1 DPYSL2 ELL2 ELMOD2 EXOC6 FAHD1 FAM110B FAM91A1 FKBP3 GALNT1 GALNT7 GLCE GOLGA1 HIC2 HNRNPUL2 HOXA1 KIF11 KLF9 KMT2A KMT2C LARGE1 LCORL LRP6 LRRC8D LYPLAL1 MAP3K13 MCF2L ME1 MKRN3 MROH9 MTDH NADK NFATC2 NUS1 OXR1 PAFAH1B2 PAXBP1 PDXDC1 PNN PON2 PPFIA2 PPP1R12A PTPN2 RAB38 RAB4B RASA1 RORA RPRD1A RUBCNL RUNDC3B SDAD1 SEC22C SEC23A SH3PXD2A SLC4A7 SNX10 SOCS3 SON SORCS3 SOX9 SP4 SPEN SRSF10 TBC1D15 TEPSIN TWF1 UBE2I UBN1 UNC5C USP2 XPO1 YPEL5 ZBTB11 ZBTB18 ZFAND5

Column: mmc2.xlsx-Table_S4-Unnamed_3
Caption: Supplemental Tables S1–S7
Genes (99): ABCD2 ACTBL2 ACTR3C ADRA1D ANO4 BCL10 CARF CBFB CCDC6 CCNA1 CDC37L1 CDK19 CFL2 COL8A1 CSAD CTNND2 CUL2 DACT1 DLGAP4 DOK5 EBF2 ELOVL7 ESCO1 FBXO32 FGD6 GABRB1 GFPT2 GNG10 GRHL1 HDAC9 IL1RAPL2 IP6K3 JAK1 KIAA0408 KIF16B KPNA6 LGI1 LIN7C LMBR1 LPGAT1 LRCH2 MAPK8 MBTPS2 MEIOB MYO1H NCAM1 NEDD4L NEFL NEURL1B NEUROD6 NHLH2 NRG3 OTUD4 PAWR PGM1 PGP PHIP PIP4K2B PLXNA2 PLXNC1 PPARGC1A PPTC7 PRLR PRUNE2 RAP2C RMND5A RPS6KA2 SACK1F SAMD8 SCN8A SEMA6B SGCB SHISA3 SIX4 SKP2 SLC25A36 SLC35B4 SLC35D3 SLC5A3 SLC6A9 SNX33 SOCS1 SPART STRIP1 SYPL1 TMEM229A TULP4 TUT7 TXNDC5 UBE2D3 USO1 USP45 VAT1 VAT1L VKORC1L1 WDR64 YWHAZ ZCCHC24 ZNF518A

Column: mmc2.xlsx-Table_S4-Unnamed_4
Caption: Supplemental Tables S1–S7
Genes (100): ADAM22 ADO AGO3 AKIRIN1 ARHGEF6 ARL4A ATG2B ATP2B2 BAHD1 CACHD1 CAMKK2 CAPN5 CCDC120 CEP350 CERT1 CHST1 CSMD3 CYP3A5 DDHD2 DDIT4 DIPK1A DSTYK DTWD1 EIF5A2 EPC2 EPDR1 ERLIN1 FAM13A FBXO34 FLVCR1 FRMPD1 GARRE1 GCSAM GLDC GMEB2 GNAI2 GPCPD1 ICE2 IFNAR2 IL1A INSYN2A IRS1 JAKMIP2 JOSD1 KCTD9 KLF12 KXD1 LNPK LRRC8C LYN MAGI2 MARK1 MEIS2 MSI2 MZT1 NAPG NFATC3 NKX2-2 NRBP1 NSG1 NUP93 OCRL PAK5 PCDH20 PDS5B PFN2 PRICKLE1 RAB10 RAB11A RAB32 RASD1 REV1 RHD RNF169 S100PBP SAMHD1 SCARA5 SETD3 SIX1 SLC30A4 SLC35F1 SLC36A4 SSX2IP STK35 SYNGR3 TBC1D10B TLCD4 TMEM121 TMEM170B TMEM47 TNKS TP53INP1 TTLL2 UBE2F UBE2V1 VPS26B XPR1 YIPF6 YY2 ZBTB6

Column: mmc2.xlsx-Table_S4-Unnamed_5
Caption: Supplemental Tables S1–S7
Genes (98): A1CF ABHD10 ACVR1 ADAMTS3 ADGRA3 ADRA2A AP3S1 ARID4B ARK2C ARPC5 ASCC3 ATP2B1 CA10 CAMK4 CCDC178 CCNY CELF3 CEP41 CHD7 CHMP2B CILK1 CMTM4 CRACD CYRIA EAF1 EMB ERCC4 ESPN FBXL17 GALNT13 GIGYF2 GJA1 GLI2 GNPDA1 GZF1 HERC2 HNRNPA3 HNRNPC IL36RN IRF4 JARID2 JPH4 KPNA3 LHFPL2 LIN28A LMBR1L LYRM7 MAN1B1 MAP3K12 MATR3 MCC MIB1 MICAL1 MYBL2 NAGPA NDUFC2 NECAB1 NFIB NR5A2 OMG PAPOLB PGCKA1 PITPNC1 PITPNM2 PPIL4 PPIP5K2 PTPRK RAB22A RAB8A REEP1 SCYL3 SLC25A34 SLC35C1 SLCO6A1 SNX30 SPAST SPOCK3 SPTSSB SSH2 STC1 STX12 TAF4B TDG TENM3 TENT5A TFDP1 TM4SF1 TMCC1 TSEN15 UBAC1 UBE3C UFM1 UGT2A3 VPS13C WDR82 YPEL2 ZDHHC20 ZNF382

Column: mmc2.xlsx-Table_S4-Unnamed_6
Caption: Supplemental Tables S1–S7
Genes (99): ADAM12 AIDA ALS2 ARL13B ARMH3 BTBD10 CAMTA1 CD2AP CDCA7 CEP76 CHIC1 CLDND1 CREB1 CRKL CTDSPL2 CTHRC1 DGKD DGKH DGKZ DIP2B DLGAP1 DPY19L3 EPB41 ERCC6 FOXD1 GALNT2 GALNT3 GALR1 GAREM1 GCLC GRIN2A GTF2H1 H6PD HELZ HLF IKBIP KCTD20 KCTD8 MAST3 MBOAT1 MESD MTA1 NAP1L2 NEFM NFYB NPAS3 OGA OR11A1 PAPOLG PDE4D PER2 PGM2 PIP5K1B PLA2G12A PLEKHO2 PPP1R1C PPP1R2 PRDM13 PROSER1 PRRT2 RAI14 RAPH1 RBM12 RSF1 SALL4 SEC62 SEMA6D SEPTIN6 SEPTIN8 SGMS2 SIKE1 SLC1A2 SLC7A5 SMAP1 SMIM11 SMIM14 STAG2 STOML1 STXBP5 TASOR TASP1 TLL1 TM4SF20 TMEM35A TMOD2 TRIM13 TRMT10C TRPS1 TSPYL5 UCP3 UQCRB USP48 VOPP1 ZDBF2 ZFP36L2 ZNF148 ZNF644 ZNF746 ZPBP2

Column: mmc2.xlsx-Table_S4-Unnamed_7
Caption: Supplemental Tables S1–S7
Genes (99): ABHD5 ADRA2B AKAIN1 ALG6 AMOTL1 ANKRD13A ARHGAP32 ARID5B ARL15 ATP2A2 ATP6V1B2 BAZ2B BCL2L15 CA13 CCDC34 COL9A3 DAG1 DBF4 DIPK2A DLGAP2 DOCK7 ECT2L EDNRA EFNA3 ENPP4 EPC1 ERMN ERRFI1 FAM131B FXR1 GAN GLCCI1 GRM5 HACE1 HLX HYCC2 IER2 IFFO2 IFNLR1 JDP2 KCNA4 KCTD3 LCOR LHFPL3 LHX1 LIMS1 LPCAT2 LRFN2 LRRTM2 MAP3K5 MED12L MED28 MIA3 NHS NUFIP2 PABPC1L2A PABPC1L2B PALM2AKAP2 PCDH10 PCDH9 PGM3 PITPNM3 PLIN3 POU4F2 PPP1R9A RNF157 RPGRIP1L RPIA RRN3 RSBN1 SCAMP1 SEPTIN7 SLC38A7 SMDT1 STAG1 STK17B SYNCRIP TBC1D2B TCF7 TDRP TECRL TMEM87B TRDN TRMT5 TTN UBN2 USP47 VCF1 VPS33A WDR26 WWP1 WWTR1 YTHDC1 ZCCHC2 ZFAND1 ZFC3H1 ZFP91 ZXDA ZYG11B

Column: mmc2.xlsx-Table_S4-Unnamed_8
Caption: Supplemental Tables S1–S7
Genes (43): ARHGAP26 CBX3 CDC73 CRACDL DENND1B DHX40 DSP EPB41L4B FRK GRAMD2A KCNJ12 KRTAP1-5 MAGI3 MFAP3 MRI1 NRP2 OSTM1 PDCD2L PDE5A PEX5L PLAGL2 RAB2B RANBP2 RARRES1 RNF144B SETD7 SIGLEC8 SLC16A14 SLC9A8 SNX16 SUCLG2 SUPT3H TAB3 TACC1 THAP12 TIA1 TMED10 TMEM263 TOX TRPC5OS WBP1L YOD1 ZFY

Column: mmc2.xlsx-Table_S5-gene
Caption: Supplemental Tables S1–S7
Genes (1335): A1BG AARS1 ABCA2 ABCB8 ABCC5 ABHD16A ABI1 ABI2 ABLIM3 ACAA1 ACACA ACAD11 ACAT1 ACO1 ACOT2 ACOT8 ACSL3 ACTR1A ACVR1 ADAM10 ADAM17 ADAMTS7 ADCY4 ADCY7 ADGRA2 ADGRE5 ADGRG1 ADH5 ADM2 ADORA2A ADPRH AEBP1 AFF3 AGL AGPAT1 AGRN AGTPBP1 AGTR1 AHCYL2 AHNAK2 AHR AIDA AK9 AKR1A1 AKR1B1 ALDH1L2 ALDH3A2 ALDH3B1 ALDH5A1 ALKBH5 ANK2 ANKIB1 ANKRD12 ANKRD36C ANKRD50 ANO10 ANTKMT ANXA4 ANXA5 ANXA7 AP1S2 AP2A1 AP2A2 AP3B1 AP5S1 AP5Z1 APBB1 APCDD1L APH1B APLF APOC1 APOL2 APPBP2 AQP11 ARAP3 ARHGAP12 ARHGAP24 ARL6IP5 ARL8B ARMCX3 ARMCX6 ARNT ARNT2 ARRDC1 ARV1 ASAH1 ASB7 ASNS ASPHD1 ATF2 ATG10 ATG13 ATG14 ATG16L2 ATG2B ATM ATOSB ATOX1 ATP5F1D ATP6AP2 ATP6V0A1 ATP6V0C ATP6V0E2 ATP6V1B2 ATP6V1F ATP7A ATRX ATXN1 AVPI1 B3GAT3 B4GALT1 BAG6 BAIAP2 BAK1 BANP BAZ2A BBS10 BBS7 BBX BCAS3 BCAS4 BCAT1 BCKDK BCL2L11 BCLAF3 BEX4 BKGD BLOC1S4 BMF BMPR2 BNC2 BORCS5 BRD10 BRI3 BROX BTBD19 BTN3A1 C11orf68 C11orf96 C14orf119 C14orf93 C1RL C1orf216 C22orf39 C3orf18 C6orf62 CABIN1 CACNB1 CALHM5 CAMKK1 CAMLG CAMTA2 CANX CAPN1 CAPN10 CAPN5 CARF CARS2 CASP9 CAST CAT CAVIN2 CAVIN3 CBFA2T2 CBR4 CCDC107 CCDC22 CCDC24 CCDC61 CCDC85B CCDC91 CCDC9B CCN5 CCNDBP1 CCPG1 CCR10 CCS CCSAP CD109 CD151 CD276 CD47 CD58 CDC34 CDC37L1 CDC42BPA CDC42EP5 CDH24 CDIPT CDKL3 CDSN CEBPB CEBPG CELF2 CEP120 CERT1 CETN2 CGRRF1 CH25H CHD4 CHMP2B CHMP5 CHP1 CHST2 CIAO3 CIC CIITA CIPC CLCN3 CLCN6 CLDN12 CLEC4A CLIC2 CLIP2 CLIP3 CLIP4 CLMB CLN8 CLSTN1 CNEP1R1 CNIH4 CNOT12 CNTNAP1 COL18A1 COL5A3 COL6A1 COL6A2 COL6A3 COMMD2 COMMD5 COMMD6 COQ8B CORO1B CPD CPEB1 CPNE3 CPNE7 CPNE8 CPOX CPT1B CPZ CRAT CRBN CREB1 CREBL2 CRIPT CRNKL1 CROCC CRTAP CRTC2 CRY2 CRYAB CRYZ CRYZL1 CSF1 CSF2 CSTB CSTPP1 CTBP2 CTC1 CTDSP2 CTHRC1 CTNNB1 CTNS CTPS2 CTSA CTSS CTXN1 CXXC5 CYB5R3 CYB5R5 CYSTM1 D2HGDH DAG1 DBNDD1 DBT DCAF6 DCTN1 DDIT4L DDX59 DENND2B DENND4C DFFB DGAT1 DIDO1 DIP2A DIP2C DISP1 DIXDC1 DKK3 DLG1 DMC1 DMKN DMPK DMXL1 DNAAF9 DNAJB1 DNAJB2 DNAJC13 DNAJC18 DNAJC19 DNAJC27 DNAJC28 DNPEP DOCK6 DORIP1 DPP7 DPYSL2 DRAM1 DRC4 DSTN DTX3 DUSP10 DUSP19 DUSP3 DYM DYNC1H1 DYNC1I2 DYNC2I1 DYNLRB1 DYNLT3 DYRK3 DYSF EBF1 EBI3 ECE1 ECI1 ECM1 EDA2R EEF2K EEIG1 EFHC1 EGLN1 EHD2 EHMT2 ELMO2 ELMOD3 ELOVL4 ENTREP3 EPAS1 EPB41L1 EPDR1 EPHB2 EPHB4 EPHX1 EPN1 EPRS1 EPS15 EPS8L2 ERAP2 ERBB2 ERF ERFE ERO1A ESCO1 ESYT1 ETS2 EVA1B EVC2 EVI2A EVI5L EXOC2 EXOC4 EXOC6B EZH1 F2R FABP3 FAHD1 FAIM FAM114A1 FAM167B FAM174C FAM193B FAM229B FAM241A FAM53C FAM76A FAM8A1 FANCF FASN FBXL13 FBXL14 FBXL20 FBXO10 FBXO17 FBXO3 FBXO31 FBXO33 FBXO46 FBXO6 FBXW5 FCHSD1 FCSK FECH FIG4 FIS1 FKBP1A FKBP1B FKBP9 FLNA FLVCR2 FOXL2NB FOXP2 FOXRED2 FPGT FRA10AC1 FRMD5 FRZB FTH1 FTL FUCA1 FYN FZD6 G0S2 G6PD GAA GAB3 GAL3ST4 GALC GALK2 GBA1 GCC1 GCHFR GDF5 GEM GEMIN8 GET4 GGT5 GIPC1 GJD3 GLG1 GLI4 GLIPR2 GLIS1 GLIS2 GLMP GLS GM2A GMPR GNAI2 GNB2 GNE GNPDA1 GNPTAB GNS GOLGB1 GOLPH3L GPATCH2L GPBP1L1 GPNMB GPR155 GPR85 GPRASP3 GPS2 GPX1 GPX3 GRB10 GRIN2A GRN GSDME GSN GSTA4 GSTT1 GUK1 GULP1 GYPC GYS1 H6PD HABP4 HADHA HAPLN3 HDAC10 HDAC5 HDX HEATR6 HECTD3 HEMK1 HERPUD2 HEXA HEXB HIBCH HINT3 HMOX1 HNRNPH2 HOXA7 HOXA9 HPS1 HPS3 HRH1 HRK HSD17B12 HSD17B4 HSD3B7 HSPB6 HSPB7 HSPG2 HYAL3 IARS1 ICAM5 IDUA IFFO1 IFI30 IFI35 IFT140 IFT70A IFT80 IFT88 IGF2BP3 IGF2R IGSF8 IKBKB IL17RA IL17RC IL32 IL34 IL4R IMPACT INHBE INPP5E INPP5J INSIG2 INTS1 INVS IP6K1 IP6K3 IQGAP1 IQSEC2 IRAK1BP1 ISCU ISG15 ISG20 ISL2 ITGA4 ITGAV ITPKC ITPR3 JADE2 JAK2 JHY JUND KANSL1 KAT6B KCNJ15 KCTD11 KCTD21 KDM3B KDM4A KDM4C KDM5A KDM8 KDSR KIAA0825 KIAA1614 KIDINS220 KIF3A KIFAP3 KIFC2 KLF7 KLHL12 KLHL28 KLHL38 KLHL5 KMT5B KRABD3 KRABD5 KRAS KRTCAP2 KYAT3 LACC1 LACTB LAMA1 LAMA4 LAMB2 LAMB3 LAMC1 LAMP1 LAMP2 LAMTOR3 LARP6 LAT LDAH LDB3 LDHAL6A LDHD LEMD2 LGALS3BP LGALS8 LHFPL2 LIN7B LIPA LMBRD1 LMNTD2 LOXL1 LRCH3 LRIG2 LRIG3 LRP10 LRP4 LRRC27 LRRC28 LRRC71 LRRC75B LRRC8E LRRFIP1 LRSAM1 LTBP4 LTBR LY96 LYPLAL1 LYST LZTS2 LZTS3 MACROD1 MAN1A1 MAN2C1 MANBA MANEA MAP1A MAP2K5 MAP3K8 MAP4 MAP6 MAP9 MAPK8IP3 MAST2 MAT2B MATN2 MATN3 MAVS MBLAC1 MBNL2 MCOLN3 MCRIP1 MCU MED12 MED21 MEF2D MEGF8 MEGF9 METTL14 METTL27 MFAP4 MFGE8 MIA3 MICOS13 MIER1 MIF4GD MIMS2 MKS1 MLLT11 MLLT3 MLPH MMAA MMP14 MMP19 MMP24OS MMS19 MORN4 MOSPD1 MOSPD2 MPG MPI MPND MPV17 MRC2 MREG MRPL53 MRPS14 MRPS24 MSL3 MSRB1 MTCH2 MTERF2 MTM1 MTMR14 MTMR3 MTSS1 MTURN MUC1 MVB12A MVP MXD4 MYBPH MYLK MYO18A MYO1D MYORG NAAA NAGPA NAMPT NAPB NARS1 NBAS NBEAL1 NCOA3 NCOA7 NDFIP1 NDST2 NDUFAF7 NDUFS6 NEK6 NFE2L2 NFE2L3 NFKBID NFKBIL1 NHLRC3 NLRC5 NLRX1 NNT NOA1 NPC2 NPDC1 NR0B1 NR1D2 NRSN2 NRXN2 NSMCE1 NTN4 NUBPL NUDT12 NUDT13 NUDT14 NUDT22 NUMBL NXPE3 OASL OAZ2 OBSL1 OGA OPTN OSBP OSBPL5 OSCP1 OSMR OST4 OXR1 P2RX4 PABIR3 PACS1 PACS2 PAFAH2 PAM PAN3 PAPOLG PARP10 PARP14 PARP8 PARP9 PBXIP1 PCDHGA4 PCM1 PCNX4 PCSK9 PCYOX1 PDE5A PDE6D PDGFRB PDK1 PDLIM7 PDP1 PDP2 PELI1 PEPD PET100 PFKM PGAM2 PGAP1 PGD PGLS PGM1 PHF23 PHKB PHLDA3 PHLDB1 PHLDB2 PI4KA PIERCE1 PIGK PIGQ PIK3R3 PIKFYVE PIM2 PIM3 PINK1 PIP4P1 PIP4P2 PITPNM1 PITX2 PKIG PKM PKN1 PKNOX1 PKP3 PLA2G4C PLAAT3 PLAG1 PLBD2 PLCB1 PLCD3 PLEKHA4 PLEKHG5 PLEKHM1 PLEKHM3 PLEKHO1 PLP1 PLPP6 PLSCR4 PLXNB1 PML PMS2 PNMA1 PNPLA6 PNPLA8 POFUT3 POLI POLL POMT1 PPFIA2 PPFIBP2 PPIL2 PPM1B PPM1K PPP1CB PPP1R21 PPP1R26 PPP2R2B PRDM8 PRKAB2 PRKCD PRKCE PRMT2 PROS1 PRR14 PRRT2 PRRT3 PRUNE1 PRXL2B PSAT1 PSG1 PSG2 PSG6 PSG9 PSIP1 PSMB2 PTGFR PTGR2 PTK2B PTK7 PTMS PTPA PTPN13 PTPN4 PTPRA PTPRE PTPRG PTPRM PTPRR PXYLP1 QTMAN RAB13 RAB27B RAB29 RAB32 RAB33B RAB3D RAB42 RAB8B RAB9A RABGAP1 RALGAPB RALGDS RAP1GDS1 RAP2B RARA RASD2 RASL10B RBCK1 RCAN3 RCBTB1 RDH14 RECK REEP2 RELB RELL2 RETREG1 RETREG2 RETREG3 RETSAT REV3L REX1BD RFESD RFTN2 RFX2 RGL1 RGS17 RHBDD3 RHBDF1 RHBDL2 RHOBTB1 RHOBTB3 RHOQ RHOT1 RIGI RIPK2 RIT1 RITA1 RLF RNASE4 RNF10 RNF130 RNF139 RNF14 RNF146 RNF149 RNF181 RNF213 RNF24 RNH1 RP2 RPS27L RPS6KA2 RPS6KC1 RRAGC RRAS RRM2B RTKN RTL8C RTP4 RUBCNL RUFY1 RUNX2 S100A11 S100A13 S100A6 SAMD12 SAMD9L SAMHD1 SAMTOR SAP30L SARAF SAT2 SAV1 SBF1 SC5D SCAMP1 SCAMP4 SCAPER SCARB1 SCN9A SCP2 SDHC SEMA3B SEMA4F SEPHS2 SEPSECS SERF2 SERINC1 SERTAD3 SESN1 SESTD1 SETDB2 SFXN3 SGPL1 SGSM2 SH2B1 SH3BGRL SH3GLB1 SH3GLB2 SH3KBP1 SH3RF3 SHARPIN SHC1 SHISA4 SHISA5 SIK3 SIN3B SIPA1 SIRT5 SIRT6 SKIC3 SLC16A14 SLC16A4 SLC17A5 SLC1A4 SLC25A23 SLC25A30 SLC26A11 SLC27A1 SLC29A2 SLC2A11 SLC2A12 SLC2A13 SLC35A1 SLC35A5 SLC35D2 SLC35E2B SLC38A1 SLC38A2 SLC38A9 SLC39A10 SLC39A11 SLC39A13 SLC3A2 SLC41A3 SLC44A1 SLC44A3 SLC45A1 SLC47A1 SLC49A4 SLC4A2 SLC4A8 SLC66A3 SLC6A15 SLC75A1 SLC7A11 SLC7A5 SLC9D1 SLFN5 SMAD3 SMARCAL1 SMARCD2 SMDT1 SMIM10 SMPDL3B SMUG1 SNN SNTA1 SNTB1 SNX13 SNX14 SNX9 SOCS3 SOD2 SOD3 SORBS2 SORBS3 SP1 SPAG16 SPART SPEF2 SPEG SPG21 SPIN2B SPPL2A SPTLC3 SRD5A3 SRGAP2B SRI SRP14 SRP9 SSH3 ST13 ST8SIA2 STARD10 STAT1 STAT3 STAT6 STC1 STC2 STEAP3 STIM1 STK11IP STK40 STOM STPG1 STRN STT3A STX7 SUCLG2 SUFU SUMO1 SUN1 SV2A SYNE3 SYNGR2 SYNJ2BP SYNRG SYPL1 SYT11 SYT14 TAB1 TAF6L TANGO2 TAP1 TAPBP TARS2 TBC1D15 TBC1D19 TBC1D22B TBC1D32 TBC1D5 TBCEL TBK1 TBX15 TCEA1 TCEAL8 TCEAL9 TCEANC TCIRG1 TECPR1 TFEB TGFB3 THAP2 THBD THBS2 THBS3 THOC6 THRA TIMP2 TLCD5 TLE1 TLN1 TLX2 TM7SF2 TM9SF2 TMC4 TMEFF2 TMEM106B TMEM120A TMEM123 TMEM134 TMEM135 TMEM140 TMEM141 TMEM150A TMEM167B TMEM230 TMEM254 TMEM255B TMEM35B TMEM44 TMEM67 TMEM8B TNFAIP2 TNFRSF19 TNFSF9 TNIP1 TNK2 TNKS TNS2 TOB2 TOGARAM1 TOM1 TP53 TP53BP1 TPCN1 TPGS1 TPK1 TPRG1L TRAF1 TRAPPC2 TRIB1 TRIM25 TRIM47 TRIM52 TRIM6 TRIM65 TRIM68 TRIM7 TRIOBP TRNAU1AP TRO TRPM4 TRPS1 TRPT1 TRPV2 TSC1 TSC22D1 TSKU TSLIG2 TSPAN10 TSPAN17 TSR3 TSTD3P TTBK2 TTC23 TTC31 TTLL7 TTYH3 TUBE1 TUT4 TWF2 UBE2D1 UBE2H UBE2Q2 UBN1 UBR2 UBXN2B UBXN7 UCHL1 UCP2 UFSP2 UGCG UHRF2 UNC50 UNC93B1 UROD USP19 USP2 USP21 USP33 USP35 USP8 USP9X VAMP4 VAMP5 VAT1 VCPIP1 VEZF1 VIPAS39 VMAC VPS11 VPS13A VPS13C VPS18 VPS26A VPS26C VPS28 VPS29 VPS35L VPS39 VPS41 VPS45 VPS4B VPS8 VSIG10L VSNL1 WARS1 WASF2 WASHC2C WASHC4 WASHC5 WBP1L WDR13 WDR24 WDR41 WDR48 WDR6 WDR81 WDR91 WFS1 WHRN WIPF1 WNT2B XKR8 XPO1 XPOT XRRA1 YBX3 YIPF1 YIPF3 YIPF4 ZBED8 ZBTB26 ZBTB38 ZBTB4 ZC2HC1A ZC3H10 ZC3H11A ZCCHC24 ZDHHC20 ZDHHC24 ZDHHC7 ZFAND6 ZFP36L1 ZFP36L2 ZFP62 ZFP64 ZFP90 ZFYVE27 ZHX2 ZIC4 ZKSCAN1 ZKSCAN3 ZKSCAN4 ZKSCAN8 ZMYM6 ZNF10 ZNF12 ZNF160 ZNF181 ZNF213 ZNF225 ZNF235 ZNF248 ZNF292 ZNF302 ZNF329 ZNF333 ZNF337 ZNF350 ZNF354A ZNF354B ZNF414 ZNF432 ZNF436 ZNF444 ZNF471 ZNF490 ZNF512 ZNF517 ZNF519 ZNF528 ZNF546 ZNF554 ZNF563 ZNF564 ZNF580 ZNF585B ZNF594 ZNF599 ZNF600 ZNF606 ZNF616 ZNF624 ZNF667 ZNF688 ZNF709 ZNF740 ZNF75D ZNF771 ZNF774 ZNF775 ZNF780A ZNF784 ZNF846 ZNF862 ZNF879 ZNF883 ZNF891 ZNG1B ZSCAN18 ZSCAN20 ZSCAN26 ZSCAN29

Column: mmc2.xlsx-Table_S6-miR-30a_and_YAP_Overlapping_Targets
Caption: Supplemental Tables S1–S7
Genes (10): ACTR1A ACVR1 AIDA ATG2B ATP6V1B2 CAPN5 CDC37L1 CERT1 CHMP2B CHST2

Column: mmc2.xlsx-Table_S6-Unnamed_1
Caption: Supplemental Tables S1–S7
Genes (10): CPNE8 CREB1 CTHRC1 DNAJC13 DPYSL2 EPDR1 ESCO1 FAHD1 FLVCR2 MIMS2

Column: mmc2.xlsx-Table_S6-Unnamed_2
Caption: Supplemental Tables S1–S7
Genes (10): BRD10 FRZB GNAI2 GNPDA1 GRIN2A H6PD IP6K3 KLHL28 LHFPL2 RUBCNL

Column: mmc2.xlsx-Table_S6-Unnamed_3
Caption: Supplemental Tables S1–S7
Genes (10): LYPLAL1 MBNL2 MIA3 NAGPA OGA PDE5A PGM1 PLEKHM3 PLPP6 PPFIA2

Column: mmc2.xlsx-Table_S6-Unnamed_4
Caption: Supplemental Tables S1–S7
Genes (10): PRRT2 PTPN13 RAB32 RPS6KA2 RUNX2 SAMHD1 SCAMP1 SCN9A SGSM2 SLC16A14

Column: mmc2.xlsx-Table_S6-Unnamed_5
Caption: Supplemental Tables S1–S7
Genes (10): SLC38A2 SLC7A5 SMDT1 SOCS3 SPART STC1 SUCLG2 SYPL1 TBC1D15 TNKS

Column: mmc2.xlsx-Table_S6-Unnamed_6
Caption: Supplemental Tables S1–S7
Genes (10): TRPS1 TTLL7 UBN1 USP2 VAT1 VPS13C WBP1L WIPF1 XPO1 ZCCHC24
